Paper: PMC12312158
Gene lists read by software from the paper's tables and supplementary files (Rummagene). Names were converted to human gene symbols, whatever the organism studied; row order is not kept.

Column: ja4c13017_si_001.pdf-2-Referenc
Genes (13): RPS20, RPS26, RPS16, RPS23, RPS27, RPS24, RPS18, RPS25, RPS13, RPS15, RPS17, RPS21, RPS19
